Gene lists read by software from the paper's tables and supplementary files (Rummagene). Names were converted to human gene symbols, whatever the organism studied; row order is not kept.

Genes (9): AKR1B10, AKR1C3, CYBA, FABP1, PDK4, RETNLB, SOCS3, TGM2, USF1
Column: pbio.0040413.st012.doc-0-B_thetaiotaomicron_monoassociation
Caption: determine significantly over-represented (p < 0.05) functional categories containing a minimum of eight genes (**Table S12**)  Genes Enriched in Ingenuity Functional Categories for Host Epithelial Responses to Colonization(39 KB DOC)  Click here for additional data file

Genes (6): ADA, CAPG, FOXO3, SOCS3, TGM2, VNN1
Column: pbio.0040413.st012.doc-0-B_thetaiotaomicron_B_longum_bi-association

Genes (7): ADA, CCNA2, FOXO3, ISG15, SKIL, SOCS3, TGM2
Column: pbio.0040413.st012.doc-0-B_thetaiotaomicron_B_longum_bi-association_1

Genes (8): ADA, CAPG, CCNA2, CLDN1, FOXO3, MAL, MARCKSL1, SOCS3
Column: pbio.0040413.st012.doc-0-B_thetaiotaomicron_B_longum_bi-association_2

Genes (6): ADAM8, CLDN1, MARCKSL1, MUC4, TGM2, TIFA
Column: pbio.0040413.st012.doc-0-B_thetaiotaomicron_B_longum_bi-association_3

Paper: PMC1661682
